Paper: PMC12496171
Source: Rummagene, which extracts columns of genes from supplementary tables. Genes are given as human symbols even where the study used another organism, and not in the table's order.

Column: mmc4.xlsx-STable3_CDX1_motif_methylation--GeneID; mmc4.xlsx-STable3_CDX1_motif_methylation--Symbol
Genes (21): IL2RA, ADAMTS12, RFX8, IFI44, TRIM15, SPC25, PPP1R35, NAV1, SEC16B, ODAPH, ATP6V1C1, NEDD1, ESM1, PTK2, NTM, LMNB2, NELL2, GABBR1, CSMD3, MMP13, FAM219A
